Paper: PMC4761676
Gene lists read by software from the paper's tables and supplementary files (Rummagene). Names were converted to human gene symbols, whatever the organism studied; row order is not kept.

Column: SCI2016-7315830.nxml--Gene
Caption: plasminogen activator inhibitor (PAI), connective tissue growth factor (CTGF), collagen-1, collagen-6, and fibronectin (FN) (**Table 3**)  The characterization of specific secretory proteins in ASC-CMFGF1CSF3CSF2SERPINF1TIMP-1SERPINE1CTGFCOL1A2COL6A1FN1
Genes (10): FN1, SERPINF1, SERPINE1, COL1A2, CCN2, COL6A1, CSF2, FGF1, TIMP1, CSF3
